Gene lists read by software from the paper's tables and supplementary files (Rummagene). Names were converted to human gene symbols, whatever the organism studied; row order is not kept.

Genes (10): C9 C6 ID1 SUPT20H C2 C4A C12orf57 C3 C5 C7
Column: mmc2.xlsx-Table_S1-Table_S1_The_statistics_of_slaughter_performance_and_meat_quality_characteristics

Genes (9): C9 C4A C5 C7 C2 C12orf57 C3 SUPT20H C6
Column: mmc2.xlsx-Table_S2-Table_S2_The_detection_of_lipid_component_content

Genes (1052): LMCD1 MEA1 SSH3 WRAP53 CISD3 OSBPL8 MICAL1 HPD BIN2 CSRP1 COLEC10 CSRP3 SOX18 CCDC141 DENND4C BMP5 CYBRD1 OSBP2 KLHL33 CDH2 HEYL ZNF628 LACTBL1 SPHK1 PLCG1 IDUA LRTOMT PRUNE1 PTPN7 PAOX RPS6KB2 ADAMTSL5 UNC13D ERN2 MATK PCOLCE2 CPXM2 ZDHHC16 ZNF423 DNAH17 CYBA CD300LG SLC16A7 VPS37C ANKRD39 SLC35E4 CCDC14 KYAT1 MPL GABBR2 INPP5K FGF23 SPINK2 DCX PARM1 REC8 GRN PSMG3 CD244 DDIAS UTS2R ANGPTL5 BGLAP TRIM28 NKIRAS1 ISYNA1 PRF1 SREBF1 IL36R GMIP ACTG2 IL15RA ARHGAP12 R3HDM2 PAQR7 MPI SLC8B1 GPR12 MTURN FBN1 CR1 GFPT2 MACF1 GXYLT2 FMNL1 MCM9 HRH1 BOP1 ARHGEF3 CEP78 TMEM200B TANC2 NALCN NHERF4 F8 KCNMB1 FAM180A GYPC GBP7 TCN2 LAMA1 PCNX4 TRPM2 CYP4F11 ZMAT4 ITGAV OCSTAMP SLC7A11 IMPA1 NACAD TESPA1 C1QC BCKDHA HPCAL4 LMF2 CMTM4 MTMR11 IFT81 LSAMP LRRC14 THEMIS2 NFIL3 ITGA2 FLNA GALNT15 IGSF9 CCDC92B NXPH2 WASF3 JMJD6 IL17RD MAPT EHBP1L1 BICC1 IL2RG PDZD7 DCN TTLL1 KIF12 STING1 TLN1 VPS51 TMTC4 TSPAN12 PTRHD1 C11orf96 SLC22A4 GPX2 OTOG BATF PARVB SARS1 ARPC1B IRF5 NLRC3 TRPC1 TESK1 DOK1 ETV7 CCDC18 SLC43A2 AKNA DHCR7 KCNRG ACY1 TAP2 FAM91A1 GPR146 SCN3B FZD2 OPN3 COL12A1 ZNF609 PDXK NFKBIE SLC25A30 FAM3C AMN SERPING1 FOXO6 SLC26A5 CLIC3 ADRA2B FOLR3 VWA5B2 FJX1 APEH HPGD CCSAP IRF9 YPEL2 DOK2 SLC25A39 HLA-DMA FIGNL1 LIPE NFKBIB LIME1 SMARCC2 CAMK4 HS3ST1 NAV1 GIT1 NQO1 CAMK2B ADD2 HPSE SLC4A2 TLCD1 C1QL2 TRAF4 UBE2U PPARGC1A GPX8 RNF208 GSTA2 C1QTNF1 EVC2 CSF1 CCL5 CHRNA10 ATF3 ZNF513 VSTM2L TPP2 SLCO2A1 EDA2R MPEG1 CD74 CDC6 DBNL IL1R1 RAB38 SRD5A1 TMPRSS13 LIMD2 JPH2 FBLN2 TOX2 CGNL1 MMP27 RUNX3 ZC3H4 SASH3 DAB2 HMOX1 ADAMTSL1 IP6K1 SLC23A3 ARHGEF10 MSANTD1 ZNF800 PTPN13 GNAI2 FER PROS1 LLGL1 KCNH6 WDR17 SIX1 GKAP1 MFAP5 TNS2 CHRNB2 CALHM5 DKK2 ITGB2 MMP2 SH2D2A FOXG1 GLYCTK TMC6 TOPAZ1 NAPB WDR24 PHF19 USP2 SYNPO COL4A6 RAP1GAP HHIP TAP1 MAP7D1 PGP KIF21B JAML MATN2 PATL2 CEP290 NEGR1 FBLN5 TMEM161A RIMBP2 ADGRG3 C8G SUOX CNKSR1 CORO7 INTS5 TIMELESS P4HA2 KCNJ12 SNX22 CNNM1 PYGO2 CREBRF MAZ PTH2R PAK5 NAB2 TLR5 INSYN1 NIM1K RAB44 CBLN3 NR2F6 RAMP3 HTRA1 CCL19 PRICKLE1 XKR7 GPX1 FGL2 DNAJA1 GCK TAGLN2 PRR16 MEX3B RPS6KL1 TKFC BFSP1 ETFBKMT AKR1D1 RARB HNRNPUL1 KCNE4 SPDYA USP53 SDCBP2 RXFP3 FURIN AMER3 TGFBR3 AGBL5 FAM20C SRXN1 RND3 DZIP1 LMOD1 HLX CD8A PIAS3 SCUBE1 PTGS1 TIPE3 ENTPD5 RAC2 MCRIP1 GYG2 ERCC2 KCNN3 FGF7 CSF3R C16orf96 BAHCC1 TOR4A PHKA1 ADAMTS5 DUSP26 CEND1 B2M VIPR1 BBS10 THSD4 PRG4 SDF2 TMEM109 EPHA2 WDR41 VPS37D RAB33A TMEM108 SLC5A6 ISM1 EYA1 NOXO1 THSD1 PCSK5 GINS2 ADGRD1 SLC22A31 CYTIP ACOT7 RBM3 GALNT17 GIMAP1-GIMAP5 LOXL3 SH2D1A RASAL3 INSRR KPTN MSMO1 SACS ADAM33 FBXO32 CA5A SMAD6 HCK AMIGO3 DNMT1 MYH7B RGS16 ADAM11 ANKRD66 GPS2 RRS1 HSPB1 TNS3 CCL26 PRLH CNTN4 PAMR1 HTR1B MAST3 RUFY4 AFDN ZDHHC14 HSPH1 IKBKE NT5C1A RGS14 CASP6 CFAP54 PDLIM7 RGS19 TAGLN PRDX4 CDH7 SLC38A9 RAD51C STXBP6 LRRC15 KCNA3 HCLS1 EPHA3 INAVA PARP3 SP1 SESTD1 CPNE9 SGCA NHSL2 CDH23 EMILIN2 GADD45G ABI3BP ACTB SEMA3D DBF4B EFHD2 GAS2L1 ERICH5 CHN1 PNPLA6 GIMAP6 MTSS2 ACOT11 ILK MCAM TRIP13 MAF SLC9A1 FBXO41 DUSP15 MAL2 P2RX7 ADA RCCD1 DEF6 ABCB8 ITGA2B PGAP3 PLA2R1 GPR62 RTN4RL2 SERINC4 OPN1LW PLXNA4 LYSMD1 ABCA2 SFRP2 SELPLG ADRA1A ALDOA ZFPM1 SKAP1 MSLN CDCA7L DMTN CFD TBX21 TMCC3 ZAP70 SLC16A13 MTFP1 AGRP CLEC14A CABYR CNN2 IL21R TGFB1 DHX34 MAP3K12 SRC ACKR3 C1QTNF7 C10orf67 RECK TCF15 NIBAN2 TRAF3IP3 PATL1 RHOG PSME1 PRIMPOL PITPNM1 BMP4 FAP OLFML1 GEN1 TESC MMP15 TUBB4B HPS1 GART SHROOM4 TRIM3 GPT2 USP6 TEX14 S100A16 SEPTIN12 MCF2L2 RORA QPCTL PPM1L NECTIN3 DPH2 ACTA2 SIRPA OGN SNX16 POLR3K KCNIP2 LHFPL4 MYOZ3 RUNDC3A CPEB4 MEF2B DOK5 LUM WNT16 MIDN SLC12A7 BCAR1 KIAA1755 ROBO3 CHRNA9 ENG ENPP1 DMGDH CELA3B BAZ2A SH2D3C BAK1 ZSWIM1 ARRDC3 NKX2-3 LCK HAUS3 FAAP100 THBS2 IL12RB1 STOML1 RASSF1 TMEM233 SETD3 ANO1 BAAT DNAJB5 JAK3 TBCB NFX1 FGR FGF10 MYL6 DISC1 ULK2 HSPA2 INSYN2A KBTBD11 SEPTIN4 APOA4 PLEKHA6 GPRIN2 CSRNP1 ITGA7 SLC16A9 AHNAK2 HK2 PDE7B GULP1 PLCE1 PAQR5 TYSND1 RDH5 QSOX1 SP2 HSF2BP TAPBP SPATA46 BCO2 PTPRN CORO1C TNK2 NBEAL2 RABIF PRLR ANKRD13D VIPR2 ITGA9 ITGBL1 GZMA TBXA2R ST6GALNAC4 CYSRT1 CARNS1 CCBE1 ATP13A2 GNAQ ITGA3 NTN1 VGLL2 GRK2 MYBPC2 C1orf74 FNBP4 NSG1 MS4A4A LRFN1 CCL1 ESAM THSD7B RSPH10B EIF4EBP2 SYT14 HOXC8 ENTPD7 B4GALT3 ADCY6 ARHGAP39 ZNF319 CD28 LRRC2 AQP9 TDRP SPOCK2 ESPL1 CSPG4 SPON1 FBLN1 COA4 SLC35F3 MAPK12 RASGRF2 GM2A C5AR1 CRHR2 TBX18 NR1D1 PHEX PARP6 MYH11 SC5D CORO1B ADORA2B PARVG ITGA5 TRIM54 STAT6 ARL4A MYO1A FHOD3 CD5 PLA2G15 ALDOC POT1 ASS1 ENO2 USF1 TAS1R1 STEAP2 PAK4 RBPMS2 CAMKK1 PLIN4 MAN2A2 AMHR2 CDK14 ENGASE NEDD4 HSPA8 CD1B ANKLE1 PSENEN HESX1 TFCP2L1 THBS1 ADPRHL1 PI16 SRF C1QA CD7 CCL4 CD40 ASAP3 SPON2 MOK FES ELFN1 ELP6 ARHGEF2 EHHADH PYROXD2 DNASE1 EMP1 TGM2 ANGPT4 FARSA DUSP28 ADGRG2 SMYD1 IRF7 LPIN1 LRRC61 ASAP1 TENT5B ZNF687 SYDE1 TERB1 PLEKHG3 FPGS PTPN22 AKAP8 IGF2BP2 SYTL1 MRI1 ADCY3 BRD2 MET LRG1 ADAMTS4 ZC3HAV1 PROB1 ARHGAP27 SMOC2 AMPD2 NABP2 GBP1 CBARP PNPLA2 UBASH3A ACTN4 ELAPOR1 LIN7A MOV10 TLCD3B ARHGDIB VPS9D1 GPKOW C12orf43 CMKLR2 NHERF1 ROR2 SUSD4 SPNS2 SIPA1 TEAD1 ANOS1 TNC C21orf91 JUND CHN2 PEAR1 ESR1 LRRC71 SCN4B SLC4A1 TMEM79 RPP38 LAG3 F11R NICN1 ANKRD13B ATP1B4 YPEL1 SELENOW UNC45B ALOX5AP TNFRSF8 COL3A1 GMPPB CCNT1 MPZ OTUD1 EEPD1 STAT2 TRIB1 FOXN4 DGKA TARBP2 CEBPA FBXO40 NEURL1B SLC4A4 TES ADIRF KCNJ15 TAL2 TMEM200A SHISA4 PARS2 RCBTB1 ZBTB7B LTBP2 PARD6B MRPL10 PLBD2 RCAN2 CPZ CCDC97 RFK CNTNAP5 HSPB2 ABCG1 FOXP4 NR4A1 UNKL CDC42EP1 ROBO4 INPPL1 STIP1 SYCN ARID5A HRG LRRC17 SLC43A3 OGDHL CRIP2 AIP ZNF385D CCDC69 PEBP4 DBNDD1 TMUB1 ATP8A1 APBA3 SOX4 MOGS ODAD4 CERS6 SLC6A9 EMILIN1 C1orf198 BICRA LIMK1 POPDC2 GALK1 FST ART1 SMIM11 HSPB9 RBP1 SLC44A1 SGPP1 PTPN3 DES ZNF467 SPAG5 AMT TRIM63 KMT2D PLN DLC1 PRKD1 PTK2B NPHP4 PRC1 FHIP1B PKP1 KCNK5 SLC20A1 GNG2 CCDC142 KIAA0825 SLC9A5 BAIAP2 CD36 DGKG DOK4 NLRX1 SLC61A1 CABP2 SLC45A4 KLF4 PLCD3 KANSL2 GCNT1 YJU2B S100A12 LNPEP CIART MICAL3 PPEF1 STAP2 DHDH P2RY6 CPAMD8 POSTN H4C2 COQ10A NCKAP1L LMO1 SCNM1 SLC35A4 SBK1 PPP1R14C GAD1 COL25A1 RFLNA ATCAY NXNL1 EGR3 MPPE1 ECM1 ROBO2 SLC25A33 POLD4 MFGE8 FUS ARHGAP23 ANKRD2 NFATC1 TRAF1 ACSF3 TDO2 HTRA3 HSPG2 SP4 CLSTN2 CDH8 WBP1 NHEJ1 KCNG1 LAMB2 LRRC8D ABCA7 DUSP10 TTC21B TNFRSF25 TEX30 TCF24 SPTBN5 PCMTD1 RRP12 ZNF414 SLC11A1 GNAI1 PRIMA1 CD3D HRH2 GIPR LVRN TMT1A CDC20 TMEM67 PLAC9 GSTA4 SEMA3A ADGRG5 TBXT IL10RA CHRDL1 KIAA1549 MB BTBD8 HSD11B1L ACHE FLNC LRRC32 ODF1 ZNRD2 ATP5F1B MECR PDGFRA ACKR2 ARHGAP45 POLD1 HINT1 PPL BBOF1 CD6 MEGF10 NR5A1 CRTAM DISP2 STARD13 MYO1F AGTPBP1 DENND2C KIAA1958 GRAP2 COMT LURAP1 ITIH6 ANXA8L1 CTXN1 RGS8 CRISPLD1 ARID5B CSMD2 MXD4 MYO1G PROKR1 DGKQ GNLY SAMD4B CLOCK MKX LPXN CAPN5 ADAMTS8 TARS2 SCUBE3 PLEKHM1 EXOSC6 PDK4 ZDHHC20 CIAO1 TINAGL1 KCND3 SLAMF1
Column: mmc2.xlsx-Table_S7-Table_S7_The_expression_profiles_of_differentially_expressed_genes; mmc2.xlsx-Table_S7-Unnamed_22

Genes (364): BICC1 COL25A1 TFCP2L1 NALCN CERS6 MAL2 NXNL1 GFPT2 ESR1 EPHA3 LPIN1 TAL2 SLC22A4 SPON1 PLCE1 GPT2 TMTC4 SLC43A2 ANO1 TNS3 MATN2 MSMO1 SLC16A7 MEGF10 FGF23 SLC35F3 WASF3 CAMKK1 PCMTD1 RPP38 TEAD1 DDIAS KIAA1958 THBS2 THBS1 TEX14 IMPA1 MAPK12 P4HA2 VIPR2 AKR1D1 IL36R RECK DAB2 GYPC SPTBN5 GCNT1 C1QTNF7 RFK CREBRF ULK2 GSTA4 ITGA2 PROS1 CHN2 GPR12 CPAMD8 ISM1 EMP1 DISC1 C1orf198 GYG2 CSRNP1 BBOF1 EVC2 YPEL1 DCN NEDD4 PTH2R GSTA2 ABI3BP TOPAZ1 MTURN HS3ST1 OTOG PRKD1 ADCY6 ROR2 AFDN FST MPPE1 PTPN13 FBN1 GULP1 HOXC8 HTRA3 HSF2BP OSBPL8 FAM180A DCX OGN VIPR1 PLAC9 KLF4 WDR41 PODXL FGL2 TGFBR3 ITGAV ASAP1 KCNRG NEGR1 CAMK4 STEAP2 GALNT15 FBLN1 GART KCNK5 CD36 STXBP6 CCDC18 DENND4C NXPH2 CEP290 CPEB4 ZNF800 TTC21B ARRDC3 NECTIN3 RAB38 COL4A6 TMT1A PDGFRA SLC44A1 FHOD3 FGF10 SPNS2 MICAL3 CASP6 HTRA1 IL17RD DKK2 LVRN RFLNA ARID5B THSD4 EYA1 MMP2 CALHM5 MXD4 SCN3B KCNE4 KCNJ15 FAM3C GNAI1 FIGNL1 ADPRHL1 KBTBD11 KIAA0825 HESX1 CDH8 ADA PRIMPOL GPRIN2 GPR146 FGF7 IFT81 USP53 PCNX4 TRIM63 CBLN3 SFRP2 PHEX BTBD8 CHRDL1 CDCA7L GADD45G GKAP1 WNT16 ADGRG2 NFATC1 SP4 SPON2 WDR17 UNKL LRRC17 ETFBKMT EEPD1 CPZ HRH1 MCF2L2 SLC26A5 TRPC1 SESTD1 OLFML1 CRISPLD1 ADAMTSL1 TES PPARGC1A CGNL1 NFX1 RND3 CMTM4 SYT14 RORA THSD1 ATP8A1 INSYN2A PNPLA2 CDK14 HPGD LRRC8D KCNG1 TMEM67 TDO2 SLC38A9 LNPEP SMOC2 PRDX4 SETD3 IL1R1 SLC16A9 PAK5 PCOLCE2 TMEM200A CEP78 CA5B PRICKLE1 PPL NFIL3 RGS8 PTPN3 FOXN4 OGDHL LSAMP RCBTB1 KIAA1549 PI16 ARHGAP12 RBP1 COMT EMILIN2 DLC1 PRLR ZDHHC14 DMGDH LRRC32 CHRNA9 OPN3 SACS SMIM11 RSPH10B BMP5 GEN1 LIN7A AMER3 FBLN5 IDUA PLXNA4 FAM91A1 SVEP1 PLA2G15 SGPP1 TPP2 PRIMA1 ITGA9 RAD51C ENPP1 KCND3 ANOS1 TMEM233 ADIRF DZIP1 CDH2 AGTPBP1 TERB1 MCM9 RASGRF2 HHIP CAPN5 AQP9 SEMA3D NAPB POT1 STARD13 MKX GALNT17 DOK5 NR5A1 CNTNAP5 TLR5 MMP27 PAMR1 ZC3HAV1 NSG1 PRR16 RBM3 TSPAN12 RARB PCSK5 ACKR3 TMCC3 FBXO32 ADGRD1 CCBE1 ARL4A CLOCK KCNH6 ARHGEF10 HAUS3 MET CCDC141 TEX30 AHNAK2 ZNF385D CFAP54 ITGBL1 TRIP13 SEMA3A PPP1R14C ENTPD5 TIPE3 ANGPTL5 ZNF423 SLC12A7 LMO1 PROKR1 SNX16 MSANTD1 ABCG1 CYBRD1 PARVG POSTN FBLN2 TTLL1 INPP5K GXYLT2 ADAMTS5 PDK4 ZDHHC20 ZMAT4 RXFP3 PPM1L CHN1 PLA2R1 FER LUM SLC25A33 SCUBE1 PARVB COL12A1 SRD5A1 LRRC2 FAP CLSTN2 CDH7 SLC45A4 PARD6B MOK TDRP GPX8 RIMBP2 ARHGEF3 GNAQ CMKLR2 MFAP5 COL3A1 SUSD4 CSMD2 DHCR7 TANC2 USP6 RAMP3 FAM20C
Column: mmc2.xlsx-Table_S9-Table_S9_Gene_degree_in_protein-protein_interaction_network

Genes (12): THBS1 PPARGC1A FGF10 CD36 ITGA9 ITGA2 COL3A1 ITGAV TG LUM FGF7 THBS2
Column: mmc2.xlsx-Table_S10-Table_S10_The_spearman_correlation_analysis_of_11_candidate_genes_with_IMF_and_fatty_acids

Genes (16): PARVB MSMO1 TG COL25A1 SLC16A7 LPIN1 MAPK12 DGKQ PLA2G15 PAK5 PARVG COL12A1 ABCG1 COL4A6 PLA2R1 KLF4
Column: mmc2.xlsx-Table_S11-Table_S11_The_spearman_correlation_analysis_of_16_differentially_expressed_genes_with_IMF_and_fatty_acids

Paper: PMC12414898
